Paper: PMC10218416
Gene lists read by software from the paper's tables and supplementary files (Rummagene). Names were converted to human gene symbols, whatever the organism studied; row order is not kept.

Column: ijms-24-08470.nxml--Cytokine
Caption: immunosuppressive microenvironment. These tumor-promoting effects of cytokines also apply to NB, as depicted in **Table 3**  Cytokines and chemokines in neuroblastoma pathogenesis and preclinical therapyVEGFCCL2CXCL12CXC3CL1IL-6IL-7IL-10IFN-β
Genes (6): CXCL12, CCL2, IL6, IL7, VEGFA, IL10
